Paper: PMC4947211
Source: Rummagene, which extracts columns of genes from supplementary tables. Genes are given as human symbols even where the study used another organism, and not in the table's order.

Column: ijmcm-5-065.nxml--Unnamed_1
Caption: accessibility and stability, and the results were represented in the following paragraphs (see also **Table 7**)  Surface accessibility of wild-type and mutant variants in TLRs network intermediate moleculesCHUKFOSIRAK4TBK1TLR1TLR2TLR3TLR4TLR5TLR6TLR9
Genes (11): FOS, TLR3, TLR4, TBK1, TLR2, TLR6, TLR5, TLR1, CHUK, TLR9, IRAK4
